Paper: PMC2692332
Source: Rummagene, which extracts columns of genes from supplementary tables. Genes are given as human symbols even where the study used another organism, and not in the table's order.

Column: v1.xml-Table_2-Family_member_mammalian
Genes (15): KDM5A KDM3A KDM6A KDM5C KDM2A KDM4A KDM4D KDM2B KDM4C KDM1A KDM6B KDM4B KDM5B KDM3B KDM5D
